Source: Rummagene, which extracts columns of genes from supplementary tables. Genes are given as human symbols even where the study used another organism, and not in the table's order.

Genes (7): ACOD1, CYP1A1, GCLC, HPRT1, IL6, NFE2L2, NQO1
Column: DataSheet1.pdf-4-Gene

Paper: PMC12411186
